Paper: PMC10667367
Gene lists read by software from the paper's tables and supplementary files (Rummagene). Names were converted to human gene symbols, whatever the organism studied; row order is not kept.

Column: 41467_2023_43437_MOESM7_ESM.xlsx-DE_genes_of_all_clusters-gene
Caption: equivalent was developed and validated as a model for vector-borne trypanosome skin infection (Fig. **1**)  Supplementary Data 1
Genes (1985): A1BG, A2ML1, AAMDC, ABI3BP, ABL2, ABLIM1, ABRACL, ACAA2, ACADVL, ACAT2, ACKR3, ACKR4, ACLY, ACO1, ACSL1, ACSL4, ACTA2, ACTB, ACTG1, ACTL6A, ACTN1, ACTN4, ACTR2, ACVR2A, ACVRL1, ACYP1, ADA, ADAM15, ADAM33, ADAM9, ADAMTS1, ADAMTS2, ADAMTS5, ADD3, ADGRA2, ADGRG1, ADH1B, ADH5, ADIPOR1, ADIRF, ADM, AEBP1, AGRN, AHNAK2, AKAP12, AKR1B1, AKR1B10, AKR1C2, AKR1C3, ALCAM, ALDH1A1, ALDH2, ALDH3A1, ALDH3A2, ALDH3B2, ALDH7A1, ALOX15B, ALYREF, AMOTL2, ANAPC11, ANG, ANGPT1, ANGPTL2, ANK3, ANKRD22, ANKRD28, ANLN, ANP32B, ANP32E, ANPEP, ANTXR1, ANTXR2, ANXA1, ANXA11, ANXA2, ANXA3, ANXA5, ANXA6, AOX1, AP1S1, AP2S1, APBB1IP, APCDD1, APLP2, APOC1, APOD, APOE, APP, APRT, AQP3, AR, AREG, ARF1, ARF4, ARHGAP11A, ARHGAP18, ARHGAP29, ARHGDIA, ARID5B, ARL14EP, ARL2, ARL3, ARL4C, ARL6IP1, ARL6IP5, ARLN, ARMCX3, ARPC1B, ARPC2, ARPC3, ARPC5, ARPC5L, ARRDC3, ARSA, ARSG, ARTN, ASF1B, ASPG, ASPH, ASPM, ATAD2, ATAD5, ATF3, ATF5, ATL3, ATP13A3, ATP1A1, ATP1B1, ATP1B3, ATP2B1, ATP5IF1, ATP5MC1, ATP5PO, ATP6AP2, ATP6V0E1, ATP6V1D, ATRAID, AURKA, AURKAIP1, AURKB, AXL, AZI2, B2M, B4GALT1, BABAM2, BAG2, BANF1, BARD1, BASP1, BAX, BBLN, BBOX1, BCAM, BCAP29, BCL11A, BCL2L12, BCL3, BCL7C, BCLAF1, BDH2, BDKRB2, BEX3, BGN, BHLHE40, BICC1, BICDL2, BIRC2, BIRC3, BIRC5, BLOC1S1, BNIP3, BNIP3L, BNIPL, BRCA1, BRCA2, BRI3, BRIX1, BST2, BTF3, BTG1, BTG2, BTG3, BUB1, BUB1B, BUB3, C11orf96, C12orf57, C12orf75, C19orf33, C1GALT1C1, C1QBP, C1QTNF1, C1R, C1S, C1orf122, C1orf198, C21orf58, C21orf91, C3, C6orf132, CA2, CACYBP, CALD1, CALM1, CALM2, CALM3, CALML3, CALML5, CALR, CALU, CAMK2N1, CAP1, CAPG, CAPN1, CAPN2, CAPNS2, CARD18, CARHSP1, CASP14, CAST, CAT, CAV1, CAV2, CAVIN1, CAVIN3, CBLC, CBR1, CBX1, CBX3, CBX5, CBX6, CCBE1, CCDC167, CCDC18, CCDC34, CCDC71L, CCDC80, CCDC85B, CCDC88A, CCL2, CCL20, CCL7, CCL8, CCN1, CCN2, CCNA2, CCNB1, CCNB1IP1, CCNB2, CCND1, CCND2, CCNG1, CCNL1, CCT5, CCT6A, CCT8, CD151, CD24, CD248, CD302, CD320, CD55, CD59, CD63, CD81, CD82, CD83, CD9, CD99, CDA, CDC20, CDC25B, CDC26, CDC27, CDC42EP2, CDC42EP3, CDC50A, CDC6, CDCA2, CDCA3, CDCA4, CDCA7, CDCA8, CDCP1, CDH1, CDH11, CDH13, CDH3, CDK1, CDK4, CDK5RAP2, CDKN1A, CDKN1C, CDKN2A, CDKN2B, CDKN2C, CDKN2D, CDKN3, CDT1, CDV3, CEBPB, CEBPD, CEMIP, CENPA, CENPE, CENPF, CENPH, CENPK, CENPM, CENPN, CENPU, CENPW, CENPX, CEP15, CEP55, CERCAM, CERS3, CFD, CFH, CFL1, CFL2, CFLAR, CH25H, CHD3, CHEK1, CHI3L1, CHI3L2, CHID1, CHMP1B, CHN1, CHPT1, CIB1, CILP, CIP2A, CIRBP, CIT, CITED2, CITED4, CKAP2, CKAP2L, CKAP4, CKAP5, CKLF, CKS1B, CKS2, CLCA2, CLDN1, CLDN11, CLDN4, CLEC11A, CLIC1, CLIC3, CLIP1, CLMB, CLMP, CLSPN, CLSTN1, CLTB, CLTC, CLU, CMC2, CMTM3, CNBP, CNFN, CNIH4, CNN3, CNPY4, CNRIP1, COL11A1, COL12A1, COL15A1, COL16A1, COL17A1, COL18A1, COL1A1, COL1A2, COL3A1, COL4A1, COL4A2, COL5A1, COL5A2, COL6A1, COL6A2, COL6A3, COL7A1, COL8A1, COMMD4, COMT, COMTD1, COPA, COPB2, COPRS, COPS8, COPZ2, COQ2, COTL1, COX20, COX5A, COX7A1, COX7B, COX8A, CPM, CPQ, CPXM1, CRABP2, CREB3L1, CREB3L2, CREB5, CREG1, CREM, CRISPLD2, CRYAB, CSE1L, CSF1, CSF3, CSNK1A1, CSRNP1, CST3, CST6, CSTA, CSTB, CTDSPL, CTHRC1, CTNNAL1, CTNNBIP1, CTSA, CTSB, CTSC, CTSF, CTSH, CTSK, CTSL, CTSV, CTSZ, CWH43, CXADR, CXCL1, CXCL12, CXCL14, CXCL2, CXCL3, CXCL5, CXCL6, CXCL8, CYB5A, CYB5R1, CYB5R3, CYBA, CYBRD1, CYC1, CYCS, CYP1B1, CYP27A1, CYP7B1, CYSRT1, CYSTM1, DAAM1, DAB2, DAD1, DAP, DAPL1, DBF4, DBI, DBP, DCN, DCTN3, DCTPP1, DCXR, DDAH2, DDB2, DDIT3, DDIT4, DDOST, DDR1, DDR2, DDX17, DDX24, DDX39A, DDX3X, DDX5, DEFB1, DEGS1, DEK, DEPDC1, DHFR, DHRS1, DIAPH3, DIRAS3, DKK1, DLC1, DLGAP5, DLK2, DMKN, DNAJA1, DNAJB6, DNAJC15, DNAJC8, DNAJC9, DNMT1, DNPH1, DPP4, DPP7, DPT, DPYSL2, DPYSL3, DRAM1, DRAP1, DSC2, DSC3, DSE, DSEL, DSG1, DSG2, DSG3, DSP, DST, DTWD1, DTYMK, DUOXA1, DUSP1, DUSP6, DUT, DYNC2I2, DYNLL1, DYNLT1, DYRK3, EBP, EBPL, ECI2, ECM1, ECT2, EDN1, EDNRB, EEF1B2, EFEMP1, EFEMP2, EFNA3, EGFL6, EGR1, EHD2, EHF, EID1, EIF1, EIF1AX, EIF1B, EIF2AK2, EIF2AK4, EIF3E, EIF3F, EIF3K, EIF3L, EIF4A3, EIF4B, EIF4EBP2, EIF4G2, EIF5A, EIF6, ELF3, ELK3, ELOC, EMC9, EMILIN1, EML2, EMP1, EMP2, EMP3, ENG, ENO1, ENPP1, ENPP2, ENSA, ENY2, EPDR1, EPHB6, EPHX2, EPHX3, EREG, ERG28, ERGIC2, ERH, ESCO2, ETHE1, EVA1B, EVPL, EXOSC8, EZR, F10, F12, FABP3, FABP5, FADS1, FADS2, FADS3, FAM111A, FAM111B, FAM114A1, FAM133B, FAM162A, FAM20A, FAM20C, FAM229B, FAM3C, FAM43A, FAM50A, FAM53C, FANCI, FAP, FARP1, FASN, FAT2, FAT4, FBL, FBLN1, FBLN2, FBLN5, FBN1, FBXO2, FBXO5, FCGRT, FDFT1, FDPS, FEN1, FERMT1, FERMT2, FEZ2, FGF2, FGF7, FGFBP1, FGFR1, FGFR3, FHL1, FHL2, FIBIN, FIBP, FILIP1L, FKBP10, FKBP11, FKBP2, FKBP5, FKBP7, FKBP9, FLNA, FLNB, FMOD, FN1, FNDC3A, FNDC3B, FOS, FOSB, FOSL1, FOSL2, FOXF2, FOXM1, FOXO3, FRMD6, FSCN1, FST, FSTL1, FSTL3, FTH1, FTL, FUCA2, FUS, FXYD1, FXYD3, FXYD5, FYN, G0S2, G2E3, G3BP1, GABARAPL1, GADD45B, GALNT1, GAMT, GAPDH, GAS1, GAS2L3, GAS6, GBP1, GCC2, GCHFR, GCLM, GDF15, GEM, GFUS, GGCT, GGH, GID8, GINM1, GINS2, GIPC1, GJB2, GJB6, GLIPR1, GLIS3, GLMP, GLRX, GLRX5, GLTP, GLUL, GM2A, GMNN, GMPPB, GMPS, GNA15, GNAI2, GNAS, GNG11, GNG5, GOLIM4, GPAA1, GPC3, GPM6B, GPN3, GPR15LG, GPSM2, GPX2, GPX3, GPX4, GPX7, GPX8, GREM1, GSN, GSPT1, GSTA4, GSTM5, GSTO1, GSTP1, GTF2A2, GTF3A, GTSE1, GUCY1B1, GYPC, H1-1, H1-2, H1-3, H1-5, H2AX, H2AZ1, H2AZ2, H3-3A, H3-3B, H4C3, HACD3, HAS2, HAS3, HAT1, HCFC1R1, HDGF, HDLBP, HEBP1, HEBP2, HELLS, HERPUD1, HES1, HES2, HES4, HEXA, HIF1A, HIGD1A, HINT1, HIRIP3, HJURP, HLA-A, HLA-B, HLA-C, HLTF, HMG20B, HMGA1, HMGB1, HMGB2, HMGB3, HMGCR, HMGCS1, HMGN1, HMGN2, HMMR, HMOX1, HNMT, HNRNPA2B1, HNRNPA3, HNRNPAB, HNRNPD, HNRNPDL, HNRNPF, HNRNPH3, HNRNPK, HNRNPM, HNRNPR, HNRNPU, HNRNPUL1, HOMER3, HOPX, HOXA10, HP1BP3, HSD11B1, HSP90AA1, HSP90B1, HSPA1A, HSPA5, HSPA8, HSPB1, HSPB6, HSPD1, HSPE1, HSPG2, HTRA1, HYCC1, ICAM1, ICMT, ID1, ID2, ID3, IDH2, IER2, IER3, IFI27, IFI44L, IFI6, IFITM1, IFITM2, IFITM3, IFNGR1, IFNGR2, IFT25, IGF2R, IGFBP2, IGFBP3, IGFBP4, IGFBP5, IGFBP6, IGFBP7, IGFL1, IGFL2, IGFL3, IKBIP, IL11RA, IL18, IL1B, IL1R1, IL1RN, IL20RB, IL32, IL6, IL6ST, ILF2, ILK, IMPA2, ING1, INO80C, INSIG1, IPO5, IQGAP1, IRAK3, IRF1, IRF6, IRS2, IRX2, IRX3, ISG15, ISLR, ISYNA1, ITGA2, ITGA3, ITGA5, ITGA6, ITGAE, ITGB1, ITGB1BP1, ITGB3BP, ITGB4, ITGB6, ITIH5, ITM2B, ITM2C, IVL, IVNS1ABP, JAG1, JAK1, JDP2, JOSD2, JPT1, JTB, JUN, JUNB, JUND, JUP, KANK2, KCNK7, KCTD1, KDELR2, KDELR3, KDM6B, KHDRBS1, KHDRBS3, KIF11, KIF14, KIF15, KIF18A, KIF20A, KIF20B, KIF22, KIF23, KIF2C, KIF4A, KIF5B, KIFC1, KLC3, KLF2, KLF4, KLF5, KLF6, KLF9, KLHDC8B, KLK10, KLK11, KLK5, KLK7, KLK8, KMT5A, KNL1, KNSTRN, KPNA2, KPNB1, KRT1, KRT10, KRT14, KRT15, KRT16, KRT17, KRT18, KRT5, KRT6A, KRT6B, KRT6C, KRT8, KRTCAP3, KRTDAP, KTN1, LAD1, LAMA2, LAMA3, LAMA4, LAMB1, LAMB2, LAMB3, LAMC1, LAMC2, LAPTM4A, LAPTM4B, LARGE2, LATS2, LAYN, LBH, LBR, LCN2, LDB2, LDHA, LDHB, LDLR, LEPROT, LGALS1, LGALS3, LGALS7, LGALS7B, LGALSL, LHFPL6, LIMA1, LIPA, LLGL2, LMAN1, LMCD1, LMF2, LMNA, LMNB1, LMNB2, LMO7, LOX, LOXL1, LPAR1, LRATD1, LRP1, LRP10, LRR1, LRRC59, LRRN4CL, LSM2, LSM3, LSM4, LSM5, LSM7, LTB4R, LUM, LY6D, LY6E, LY6G6C, LY6K, LY96, LYPD3, LYPLA1, MACROH2A1, MAD2L1, MAD2L2, MAF, MAFF, MAGED1, MAGED2, MAGOHB, MAL2, MALL, MAML2, MAN1A1, MANF, MAOA, MAP1A, MAP1B, MAP1LC3A, MAP3K8, MAP4K4, MAPK13, MAPRE1, MARCKS, MARCKSL1, MASP1, MAZ, MBOAT2, MCL1, MCM3, MCM4, MCM5, MCM6, MCM7, MDFI, MDFIC, MDH1, MDH2, MDK, MEIS3, MELK, MESD, METRN, METRNL, MFAP2, MFAP4, MFGE8, MFSD2A, MGLL, MGST1, MGST2, MGST3, MIB2, MIDN, MIS18A, MIS18BP1, MITF, MKI67, MLEC, MLF2, MMD, MME, MMP1, MMP14, MMP19, MMP2, MMP24OS, MMP28, MMP3, MMP7, MMP9, MND1, MNS1, MORF4L1, MORF4L2, MOXD1, MPST, MPZL2, MRC2, MRGPRF, MRPL12, MRPL17, MRPL33, MRPL39, MRPL51, MRPS26, MRPS6, MSC, MSMO1, MSRB2, MSRB3, MSX2, MT-CO1, MT-CO2, MT-CO3, MT-CYB, MT-ND1, MT-ND2, MT-ND3, MT-ND4, MT-ND4L, MT-ND5, MT-ND6, MT1E, MT1X, MT2A, MTCH1, MTDH, MUC15, MVD, MVP, MX1, MXD3, MXD4, MXRA5, MXRA8, MYADM, MYBL2, MYDGF, MYH9, MYL12A, MYL12B, MYL6, MYL6B, MYL9, MYLK, MYO1B, MZT1, MZT2A, MZT2B, NABP1, NACA, NAGK, NAGLU, NAMPT, NAP1L1, NAPRT, NASP, NCAPD2, NCAPD3, NCAPG, NCAPG2, NCAPH, NCCRP1, NDC80, NDFIP2, NDN, NDRG1, NDRG2, NDUFAB1, NDUFAF3, NDUFS5, NDUFS6, NDUFS7, NDUFS8, NDUFV3, NECTIN1, NECTIN4, NEDD8, NEK2, NENF, NET1, NEU1, NEXN, NFATC4, NFIL3, NFIX, NFKB1, NFKBIA, NFKBIZ, NHERF1, NICOL1, NID1, NID2, NME1, NME4, NMU, NNMT, NOL3, NOTCH1, NOTCH3, NPM1, NPTX2, NQO1, NR2F1, NR2F2, NR4A1, NR4A2, NR4A3, NRARP, NRP1, NRP2, NSD2, NSG1, NT5C, NT5DC2, NT5E, NTAN1, NUCB1, NUCB2, NUCKS1, NUCLEOLIN, NUDC, NUDT1, NUDT14, NUDT8, NUF2, NUSAP1, OAF, OAS1, OAZ1, OCIAD2, ODC1, OLFML1, OLFML2B, OLFML3, OPTN, ORC6, OS9, OSBPL8, OSR2, OST4, OSTC, OSTF1, P3H1, P3H3, P4HA1, P4HA2, P4HB, PA2G4, PAFAH1B3, PAICS, PAM, PAPPA, PARK7, PARP1, PARPBP, PARVA, PAWR, PBK, PBX1, PCBP1, PCDH18, PCLAF, PCMT1, PCNA, PCNX4, PCOLCE, PCSK9, PDAP1, PDCD4, PDCD5, PDE4B, PDE4DIP, PDGFA, PDGFRA, PDGFRB, PDIA3, PDIA4, PDIA6, PDLIM1, PDLIM2, PDLIM4, PDLIM7, PDPN, PDXK, PDZK1IP1, PDZRN3, PEA15, PEAK1, PEBP1, PEG10, PERP, PFDN2, PFDN5, PFKFB3, PFN1, PGAM1, PGF, PGK1, PGM2, PGP, PGRMC1, PHF19, PHGDH, PHLDA1, PHLDA2, PI3, PIGT, PIM1, PIM3, PIMREG, PIN1, PKIG, PKM, PKN1, PKP1, PKP3, PLAC9, PLAGL1, PLAT, PLAU, PLAUR, PLBD1, PLD3, PLEC, PLEK2, PLIN2, PLIN3, PLK1, PLOD1, PLOD3, PLP2, PLPP1, PLPP2, PLPP3, PLSCR4, PLTP, PLXND1, PMEPA1, PMM1, PMP22, PNLIPRP3, PNRC1, POC1A, PODN, PODNL1, POGLUT3, POLD2, POLR1D, POLR2A, POLR2H, POLR2J3, POLR2L, POMP, POU2F2, PPARG, PPDPF, PPIA, PPIB, PPIC, PPIF, PPIH, PPL, PPM1G, PPP1CA, PPP1CB, PPP1R13L, PPP1R14B, PPP1R14C, PPP1R15A, PPP1R15B, PPP1R16A, PRC1, PRCP, PRDX1, PRDX4, PRDX5, PRELID1, PRELP, PRKDC, PRKG1, PRMT2, PRNP, PROM2, PRPF40A, PRR11, PRRG4, PRRX1, PRRX2, PRSS23, PRSS3, PRSS8, PRXL2A, PSAP, PSAT1, PSIP1, PSMA7, PSMB8, PSMB9, PSMC3, PSMD1, PSMD2, PSME2, PSMG1, PSRC1, PTGDS, PTGES, PTGES3, PTGFR, PTGIS, PTGR1, PTGS1, PTGS2, PTK7, PTMA, PTMS, PTN, PTP4A2, PTPRF, PTTG1, PTX3, PXDC1, PXDN, PXK, PYCARD, PYGL, QPRT, QSOX1, RAB10, RAB11A, RAB11FIP2, RAB13, RAB25, RAB27B, RAB2A, RAB32, RAB34, RAB38, RAB3B, RAB4A, RABAC1, RAC2, RACGAP1, RACK1, RAD21, RAD23A, RAD51AP1, RAD51C, RAI14, RALY, RAMP1, RAN, RANBP1, RANGAP1, RAP1B, RAPGEFL1, RARRES2, RASD1, RBBP7, RBBP8, RBFOX2, RBM3, RBM43, RBM8A, RBMS1, RBMX, RBP1, RBPJ, RBPMS, RCAN1, RCAN2, RCN1, RCN3, RDH12, RDX, RECK, RER1, REV3L, RFC1, RFC2, RFC4, RFLNB, RGCC, RGS14, RGS3, RHBDL1, RHCG, RHEB, RHOA, RHOB, RHOBTB3, RHOC, RHOD, RHOQ, RHOV, RIN1, RMI2, RNASEH2C, RND3, RNF26, ROCK2, RPA2, RPA3, RPL10, RPL10A, RPL11, RPL13, RPL13A, RPL14, RPL18, RPL18A, RPL22, RPL22L1, RPL23A, RPL26, RPL27, RPL27A, RPL29, RPL3, RPL30, RPL32, RPL34, RPL35, RPL35A, RPL36, RPL36A, RPL37, RPL37A, RPL38, RPL39, RPL39L, RPL4, RPL41, RPL5, RPL6, RPL7, RPL7A, RPL8, RPL9, RPLP1, RPN1, RPS10, RPS11, RPS13, RPS14, RPS15, RPS15A, RPS16, RPS18, RPS19, RPS2, RPS21, RPS23, RPS24, RPS25, RPS26, RPS27, RPS27A, RPS27L, RPS28, RPS29, RPS3, RPS3A, RPS4X, RPS5, RPS6, RPS6KB2, RPS7, RPS8, RPSA, RRAD, RRAGA, RRAS, RRBP1, RRM1, RRM2, RSPO3, RSRC1, RTL8C, RTN4, RUNX1, RUNX1T1, RUVBL2, S100A10, S100A11, S100A13, S100A14, S100A16, S100A2, S100A4, S100A7, S100A7A, S100A8, S100A9, S100P, SAA1, SAA2, SAC3D1, SACK1A, SACK1D, SAE1, SAP30, SAR1A, SAT2, SAV1, SBSN, SC5D, SCARB2, SCD, SCEL, SCLT1, SCPEP1, SDC1, SDC4, SDCBP, SDCBP2, SDF4, SDR16C5, SEC11A, SEC14L2, SEC22B, SEC31A, SEC61A1, SEC61B, SEC61G, SEC62, SELENBP1, SELENOF, SELENOK, SELENOM, SELENOP, SELENOW, SEMA4A, SEMA5A, SEPTIN11, SEPTIN7, SERBP1, SERF2, SERINC2, SERPINB1, SERPINB13, SERPINB3, SERPINB4, SERPINB5, SERPINB6, SERPINB7, SERPINE1, SERPINE2, SERPINF1, SERPING1, SERPINH1, SERTAD1, SET, SF3B2, SFN, SFPQ, SFRP1, SFRP2, SGCB, SGCD, SGCE, SGK1, SGO1, SGO2, SH3BGRL3, SH3GLB2, SH3KBP1, SH3PXD2A, SH3YL1, SHCBP1, SHOX2, SINHCAF, SIVA1, SKA2, SKA3, SLBP, SLC16A1, SLC16A3, SLC1A5, SLC25A1, SLC25A39, SLC25A5, SLC2A1, SLC2A10, SLC2A3, SLC2A4RG, SLC38A2, SLC38A5, SLC39A14, SLC39A2, SLC39A6, SLC39A7, SLC39A8, SLC3A2, SLC43A3, SLC44A1, SLC7A1, SLFN5, SLIT3, SLPI, SLURP1, SMARCA1, SMARCA2, SMC1A, SMC2, SMC3, SMC4, SMPD1, SMS, SMTN, SMYD3, SNAI2, SNCA, SNRPA, SNRPA1, SNRPB, SNRPD1, SNRPD3, SNRPE, SNRPF, SNRPG, SNX18, SOCS3, SOD1, SOD2, SOD3, SORL1, SOX15, SOX4, SOX9, SPA17, SPAG5, SPARC, SPART, SPATS2L, SPC24, SPC25, SPCS3, SPDL1, SPINK5, SPINT1, SPINT2, SPOCK1, SPON1, SPON2, SPPL3, SPRR1B, SPRR2A, SPRR2D, SPRR2E, SPTAN1, SQLE, SQSTM1, SRGAP1, SRGN, SRM, SRP9, SRPX, SRRM1, SRSF2, SRSF3, SRSF5, SRSF7, SSPN, SSR2, SSR3, SSR4, SSRP1, STAP2, STARD10, STARD3NL, STAT2, STAT3, STC1, STC2, STEAP1, STEAP2, STEAP4, STMN1, STOM, STXBP6, SUGCT, SULT2B1, SUMO2, SUPT16H, SURF4, SVEP1, SYNE1, SYNE2, SYNGR2, SYPL1, SYT8, SYTL1, TACC1, TACC3, TACSTD2, TAGLN, TAGLN2, TALDO1, TAMALIN, TBX3, TCEAL3, TCEAL7, TCEAL8, TCEAL9, TCF4, TCIM, TCN1, TEAD1, TECR, TENM2, TENT5A, TENT5B, TEX30, TFAP2A, TFCP2L1, TFDP1, TFPI, TFPI2, TGFB1I1, TGFBI, TGFBR2, TGFBR3, TGIF1, TGM1, TGOLN2, THBD, THBS1, THBS2, THOC3, THRAP3, THSD4, THY1, TIMP1, TIMP2, TIMP3, TIMP4, TINAGL1, TINCR, TIPARP, TK1, TKT, TLN1, TM4SF1, TM7SF2, TM7SF3, TMBIM4, TMED9, TMEM106C, TMEM119, TMEM134, TMEM141, TMEM147, TMEM14B, TMEM14C, TMEM154, TMEM158, TMEM165, TMEM176A, TMEM176B, TMEM230, TMEM238, TMEM263, TMEM40, TMEM45A, TMEM45B, TMEM47, TMEM50A, TMEM54, TMEM59, TMEM64, TMEM79, TMEM98, TMOD3, TMPO, TMSB10, TMSB4X, TMT1A, TNC, TNFAIP2, TNFAIP3, TNFAIP6, TNFRSF11B, TNFRSF12A, TNFRSF21, TNFSF10, TNFSF12, TNFSF13B, TNNT1, TNS4, TOLLIP, TOMM20, TOMM7, TOP2A, TP53AIP1, TP63, TPD52L1, TPI1, TPM1, TPM2, TPM3, TPM4, TPR, TPRKB, TPST1, TPX2, TRAM1, TRAM2, TRIB1, TRIM22, TRIM28, TRIM29, TRIOBP, TRIP13, TRNP1, TROAP, TSC22D1, TSEN34, TSPAN4, TSPAN5, TSTD1, TTC3, TTK, TUBA1A, TUBA1B, TUBA1C, TUBA4A, TUBB, TUBB2A, TUBB4B, TUBB6, TUBG1, TUFM, TWIST1, TWIST2, TWSG1, TXNDC17, TXNIP, TYMP, TYMS, UACA, UAP1, UBALD2, UBB, UBC, UBE2C, UBE2S, UBE2T, UCHL1, UGCG, UGP2, UQCC2, UQCRC1, UQCRC2, USP1, VAMP5, VAMP8, VASN, VCAN, VDAC2, VDAC3, VEGFC, VGLL3, VIM, VKORC1, VPS29, VRK1, VSIR, VSNL1, WDR54, WEE1, WIPI1, WNK1, WNT10A, WNT5A, WNT5B, WTAP, XBP1, XPO1, XRCC5, XRCC6, YBX1, YBX3, YWHAB, YWHAH, YWHAZ, ZBTB20, ZBTB38, ZBTB7A, ZBTB7B, ZC3H12A, ZCCHC24, ZDHHC12, ZEB1, ZEB2, ZFAND5, ZFP36, ZFP36L1, ZNF331, ZNF358, ZNF428, ZNF706, ZNF750, ZNF770, ZWINT, ZYX

Column: 41467_2023_43437_MOESM7_ESM.xlsx-Top20_DE_genes_of_epidermis-gene
Caption: equivalent was developed and validated as a model for vector-borne trypanosome skin infection (Fig. **1**)  Supplementary Data 1
Genes (94): ACSL4, AKR1B10, AKR1C1, ALDH3A1, ARL4C, C12orf75, CA2, CAV1, CBR1, CDK1, CDKN1A, CENPF, CKS1B, CLIC3, CRABP2, CXCL14, CYCS, DAPL1, DEK, DMKN, DSC3, DSG3, DSP, DST, DUT, FABP5, FGFBP1, FLNA, H2AZ1, H4C3, HMGB2, ID3, IFI27, IFI6, IFITM1, IFITM3, IGFBP2, IGFBP7, IMPA2, ISG15, ITGA6, ITGB4, ITGB6, KLF5, KRT1, KRT10, KRT15, KRT16, KRT6A, KRT6B, KRTDAP, LAMA3, LAMB3, LAMC2, LGALS1, LY6D, MDM2, MKI67, MMP9, MT1E, MT1X, MT2A, PCLAF, PCNA, PDPN, PI3, PKP1, RHCG, RRM2, S100A2, S100A7, SAA1, SBSN, SERPINB3, SERPINB4, SFRP1, SLC3A2, SLPI, SPINK5, SPRR1B, SPRR2D, STMN1, THBS2, TIMP1, TK1, TKT, TMEM45A, TMSB10, TOP2A, TUBA1B, TUBB, TYMS, UBE2C, VIM
